Paper: PMC8654957
Gene lists read by software from the paper's tables and supplementary files (Rummagene). Names were converted to human gene symbols, whatever the organism studied; row order is not kept.

Column: 41598_2021_Article_2946.nxml--Hugo_symbol
Caption: median tumor mutation burden observed in the TCGA stage I lung adenocarcinoma cohort was 3.5**2**  Genes more frequently mutated in recurrence high- versus low-risk stage I lung adenocarcinomasTP53TTNSLC8A1AHNAKKCNU1COL5A2COL22A1PKHD1L1SMARCA4ZFHX4CSMD3ADAMTS12NRXN1CACNA1EFAT4XIRP2CDH18CTNND2DMXL1MAGI2SLC39A12MUC16TCHH
Genes (23): SLC8A1, CACNA1E, CDH18, ZFHX4, TP53, SMARCA4, COL22A1, CSMD3, PKHD1L1, KCNU1, TCHH, DMXL1, COL5A2, FAT4, AHNAK, XIRP2, MUC16, MAGI2, TTN, CTNND2, SLC39A12, ADAMTS12, NRXN1
